Paper: PMC10258505 (part 2 of 2)
Gene lists read by software from the paper's tables and supplementary files (Rummagene). Names were converted to human gene symbols, whatever the organism studied; row order is not kept.

Column: mmc4.xlsx-M_vs_S-Unnamed_16
Genes (1376): AACS, AAMP, AARS2, ABCB8, ABHD11, ABHD12, ABHD18, ABHD6, ABITRAM, ABL2, ABRAXAS1, ACAA1, ACAT2, ACBD5, ACKR4, ACO1, ACOT11, ACSBG1, ACSBG2, ACTA1, ACTB, ACTG2, ACTN4, ACTR1A, ACTR3, ACTR8, ADA, ADAM11, ADAMTS5, ADAR, ADCY6, ADGRG1, ADPGK, ADRA1D, ADRA2B, AFAP1L1, AFF2, AGAP3, AHCY, AHCYL1, AHDC1, AIG1, AIRIM, AKAIN1, AKAP9, AKR1B10, AKR1D1, ALDH18A1, ALDH1A1, ALDH1L2, ALDOC, ALG10, ALG14, ALG5, ALG8, ALK, AMBRA1, AMOT, ANAPC5, ANKRD13D, ANKRD2, ANKRD26, ANKRD39, ANKRD44, ANKRD46, ANKS6, ANXA11, ANXA7, AP1AR, AP2M1, AP3M2, AP3S2, APBA3, APBB1IP, APLP2, APOA1, APRT, AQP4, AR, ARCN1, ARFIP1, ARFRP1, ARG2, ARHGAP11B, ARHGAP21, ARHGAP29, ARHGAP31, ARHGDIB, ARHGEF28, ARHGEF3, ARHGEF9, ARID2, ARID3A, ARID4A, ARL2BP, ARL6, ARMC6, ARPC1B, ARPC5, ARSH, ARVCF, AS3MT, ASAP1, ASB12, ASB13, ASB6, ASCC2, ASMTL, ASNS, ASS1, ASXL2, ATF7IP, ATG7, ATIC, ATOX1, ATP11B, ATP5PF, ATP6V0C, ATP6V1A, ATP6V1C2, ATP7A, ATXN3L, ATXN7, ATXN7L1, AURKA, AVL9, AXL, B2M, BAMBI, BATF, BBIP1, BBOF1, BBS2, BCL2L1, BCL9, BCOR, BDKRB1, BDP1, BEGAIN, BFSP1, BID, BIN2, BLK, BLM, BLOC1S6, BLVRA, BMP2K, BMP6, BMPR2, BNIP2, BORCS7, BPNT1, BRCA2, BRICD5, BRPF1, BSDC1, BTG1, BTK, BUB1B, BUD13, BZW1, C1QB, C1QC, C1QTNF5, C1QTNF7, C1S, C3AR1, CA4, CA9, CAB39L, CABP1, CACNA2D1, CACYBP, CALML4, CAMK2D, CANX, CAPN10, CAPN15, CARD9, CARMIL2, CASP3, CBL, CBR3, CCDC171, CCDC25, CCDC3, CCDC50, CCDC61, CCDC66, CCDC82, CCDC85A, CCL17, CCL21, CCND2, CCNH, CCP110, CCR5, CCR7, CCSER2, CD164L2, CD200, CD3D, CD4, CD44, CD47, CD48, CD5, CD74, CD82, CD8B2, CDC20, CDC42BPA, CDC50A, CDC73, CDCA7L, CDH11, CDH20, CDK14, CDK5RAP1, CDK5RAP3, CDK7, CDKL5, CDKN2A, CENPK, CENPQ, CEP19, CEP41, CEP63, CEP76, CETN1, CFAP100, CFAP36, CFAP418, CFLAR, CGRRF1, CHAC1, CHLSN, CHM, CHODL, CIAO1, CIAO2A, CIB4, CINP, CKAP2L, CKB, CKLF, CLCN4, CLCN6, CLEC3B, CLIC2, CLPX, CLSTN1, CLUH, CMKLR2, CMPK2, CMSS1, CNDP2, CNN1, CNNM2, CNOT10, CNOT4, CNOT7, CNR1, CNRIP1, CNST, CNTD1, COG2, COG6, COL3A1, COL6A2, COL6A3, COMMD2, COMMD7, COMT, COP1, COPG1, COQ2, COX7A2, COXFA4L3, CPM, CPNE2, CPQ, CPSF2, CPSF4, CRIP1, CRLF3, CRNKL1, CRYGN, CSF1, CSF1R, CST3, CST7, CSTA, CSTF1, CTNND1, CTSA, CTSH, CTSK, CTSS, CTTNBP2NL, CUBN, CWC25, CX3CL1, CXCL12, CXCL13, CYB5B, CYBA, CYBB, CYBC1, CYP2D6, CYP39A1, CYP3A4, CYRIA, CYTH1, CZIB, DAAM2, DAD1, DAPL1, DAPP1, DBT, DCAF12L2, DCAF7, DCAKD, DCBLD2, DCLK2, DCN, DCTN3, DCUN1D2, DDO, DDOST, DDR2, DDRGK1, DDX5, DDX52, DEAF1, DECR2, DEGS1, DENND1A, DERL1, DERL3, DGKZ, DHRS3, DHRS7C, DHX58, DICER1, DIO2, DIXDC1, DKC1, DKK3, DLC1, DLK1, DMD, DNAJA2, DNAJB1, DNAJC11, DNAJC12, DNAJC15, DNAJC3, DNASE1L3, DNMBP, DOK2, DOP1A, DPY19L4, DRAM1, DRAM2, DRG1, DST, DTD2, DTNBP1, DUSP14, DUSP7, ECRG4, EDARADD, EEF1A1, EEF1B2, EEF2KMT, EEIG2, EFTUD2, EGFL6, EGFR, EHHADH, EIF2AK1, EIF2AK3, EIF2B5, EIF3L, EIF6, EIPR1, ELF1, ELOC, ELP4, EMB, EMC2, EMC3, EMILIN2, EML1, EML6, EMP1, ENC1, ENG, ENHO, ENO1, ENTPD2, EP400, EPB41L1, EPHA5, EPHX2, ERBB2, ERGIC2, ETFDH, EVI5, EVL, EXD1, EXOC1, EYA3, F13A1, F2R, FAAP100, FAAP24, FABP4, FABP6, FAM149B1, FAM184B, FAM20A, FAM217B, FAM234B, FAM43A, FAM76B, FAN1, FANCG, FARP2, FARS2, FBXL2, FBXL22, FBXL3, FBXL8, FCER1G, FERRY3, FGB, FGD6, FGGY, FGL1, FHL5, FHOD1, FKBP1B, FLAD1, FLI1, FLNB, FLOT1, FLOT2, FMNL2, FN1, FNBP1, FOXD3, FOXG1, FOXO1, FREM1, FRMD4A, FRRS1, FXYD6, GABPB2, GALNT10, GALNT15, GALNT6, GATAD2B, GCNT7, GFOD2, GFPT2, GFUS, GJA9, GJB2, GJB6, GLB1L, GLIPR2, GLRX, GLT8D2, GLTP, GM2A, GMPPB, GNAI2, GNE, GNG2, GNG5, GNLY, GNPDA2, GNPNAT1, GOLGA7, GOLGB1, GPALPP1, GPATCH2, GPATCH8, GPM6B, GPNMB, GPR137B, GPR161, GPR162, GPT2, GPX8, GRAP2, GRAPL, GRIP2, GSDME, GSN, GSTA3, GSTK1, GSTO2, GTF2A1, GTF2E1, GTF2F2, GTF2H5, GTPBP3, GUCY1A1, GUF1, H3-3B, HADHA, HAPLN3, HAS2, HAVCR1, HCLS1, HELQ, HERC1, HERPUD1, HERPUD2, HEXA, HEXB, HEYL, HHIPL2, HIBADH, HIGD1C, HIP1R, HIPK1, HIVEP3, HLF, HM13, HMG20B, HMGB3, HOGA1, HOXD8, HP1BP3, HPCAL1, HPF1, HPS3, HPSE, HSF2, HSP90AA1, HSPA13, HVCN1, ICOS, ICOSLG, IDH3B, IDUA, IER3IP1, IFI30, IFI6, IFT140, IFT20, IFT80, IFT81, IGFBP4, IGFBP7, IGHMBP2, IGSF3, IL2RG, ILF3, IMP4, INCENP, INPP5E, INTS3, INTS4, INTS9, INVS, IQCK, IRAG2, IRF4, IRF9, ISCA1, ISLR, ITGA3, ITGAV, ITGB2, ITIH5, ITPKB, JAK3, JAM2, JAM3, JCHAIN, JUP, KALRN, KATNA1, KATNIP, KAZALD1, KBTBD11, KCNAB2, KCNH2, KCNT1, KDM1B, KIAA0513, KIF11, KIF20A, KIF21A, KIF21B, KIF23, KIF26A, KIF3B, KIF5C, KIFAP3, KIFBP, KIFC3, KLHL18, KLHL6, KPNA2, KYAT3, LAG3, LAMP3, LAMTOR2, LAPTM5, LATS1, LCOR, LCP1, LDB2, LDHB, LFNG, LGALS2, LGALS3, LIMS1, LIN7A, LIPA, LIPG, LITAF, LMNB1, LMOD2, LOXL2, LPAR5, LPCAT2, LPL, LPXN, LRBA, LRP6, LRPAP1, LRR1, LRRC38, LRRC59, LRRN1, LSM14A, LSS, LTA4H, LTBP2, LUC7L2, LY86, LY96, LYN, LYRM1, MAD2L1, MAD2L1BP, MAF, MAFB, MAN1B1, MAN2A1, MAOA, MAP3K13, MAPK12, MAPK13, MARCO, MARK3, MAST3, MATCAP2, MAVS, MB, MBP, MCC, MCF2L, MCFD2, MCM3, MCOLN2, MCTS1, MCUR1, MDN1, ME3, MECR, MED13L, MED22, MED27, MED30, MEF2B, METTL23, MFF, MFSD2A, MGA, MGLL, MGP, MICALL1, MICALL2, MICOS13, MIDN, MIER2, MINPP1, MITD1, MLF2, MMP2, MOB3A, MOGAT1, MOV10, MPHOSPH6, MPST, MPV17, MRC1, MRE11, MRPL13, MRPL22, MRPL37, MRPL39, MRPL4, MRPS14, MRPS16, MRPS21, MRPS24, MRPS6, MTAP, MTCH2, MTFP1, MTFR1, MTHFR, MTMR2, MTMR8, MTREX, MVP, MX1, MYBPC1, MYCBPAP, MYL10, MYL3, MYO18B, MYO1F, MYO1G, MYOZ2, MYSM1, NANS, NAPB, NAPRT, NARS2, NAV1, NAV2, NBEA, NCALD, NCAPD2, NCAPD3, NCAPG, NCBP2, NCBP3, NCKAP1L, NCKIPSD, NCOA5, NCOA6, NCOA7, NDUFA12, NDUFA8, NDUFB9, NDUFS8, NDUFV3, NECTIN4, NEIL1, NELFA, NELFE, NEMF, NEO1, NEURL2, NFIB, NFKBIZ, NFYA, NGEF, NHLRC2, NHLRC3, NHSL3, NINJ1, NIT2, NLRC3, NME3, NME6, NME7, NMI, NMNAT3, NMRK2, NOC4L, NOP53, NOS3, NOTCH1, NOVA1, NPC1, NR3C2, NRROS, NSMCE1, NSUN3, NUP58, NUSAP1, NXNL2, OASL, OBSL1, OGFOD3, OLFML1, OLFML2A, OLFML3, ONECUT3, ORC4, ORC6, ORMDL2, OSBP2, OSBPL6, OSTF1, OTUB1, OTULINL, OXLD1, P2RX4, P2RX7, P2RY8, P3H4, P4HA2, P4HTM, PABPC1L, PAFAH2, PAICS, PALM2AKAP2, PANX3, PARN, PARP4, PARP9, PAX5, PAXBP1, PBK, PBRM1, PBX3, PCDHGC3, PCYOX1L, PCYT1A, PCYT1B, PDCD4, PDE6D, PDGFC, PDGFRL, PDIA5, PDSS2, PDZD11, PDZD2, PEA15, PECR, PEF1, PELO, PEPD, PEX10, PEX11G, PEX13, PFDN4, PFKFB2, PGM3, PHF2, PHF20L1, PHKB, PHLDB1, PHLPP1, PHTF1, PHYKPL, PIGM, PIGN, PIGQ, PIGT, PIGX, PIK3AP1, PIK3C2A, PIK3CB, PIK3CD, PIK3R5, PISD, PLA1A, PLA2G7, PLA2R1, PLAC9, PLCD1, PLCE1, PLD4, PLEKHA3, PLEKHH2, PLEKHO1, PLIN1, PLK1, PLK2, PLXNB3, PLXND1, PNPLA6, POC1B, POFUT1, POFUT2, POGLUT1, POLE3, POLR2K, POMT1, POP5, POU2F1, PPAT, PPFIA1, PPFIBP1, PPHLN1, PPIA, PPIC, PPIL4, PPM1K, PPP1R21, PPP1R3B, PPP2R5C, PPP6R3, PRC1, PRCP, PREX1, PRKCD, PRMT8, PRMT9, PROCR, PRPF38A, PRPSAP1, PRR14L, PSKH1, PSMB3, PSMC3IP, PSMD10, PSMG2, PTAFR, PTBP3, PTCD2, PTDSS1, PTGDS, PTGS2, PTPN2, PTPRA, PTPRN, PTPRU, PTRHD1, PTS, PTTG1IP, PTTG2, PUS3, PXDC1, PXMP4, PXYLP1, RAB11FIP1, RAB11FIP3, RAB3GAP1, RAB3IL1, RAB43, RAC2, RAD18, RAD9A, RALA, RALBP1, RALGAPA1, RALGPS2, RAP1B, RAP1GDS1, RARRES1, RARRES2, RASA4B, RASL11A, RASSF5, RB1, RBBP7, RBIS, RBKS, RBM3, RBM48, RBMS2, RBP5, RBP7, RBPMS2, RCAN3, RCBTB1, RCSD1, RDM1, REPS2, RERGL, REXO1, REXO5, RFLNA, RFTN1, RFTN2, RFXAP, RHBG, RHOF, RHOH, RIOX2, RIPK1, RLIG1, RMI2, RNASET2, RND1, RNF111, RNF115, RNF122, RNF141, RNF144B, RNF152, RNF20, RNF207, RNF213, RNF26, RNF7, RNFT1, RNPC3, RNPEP, RNPS1, RO60, ROGDI, ROMO1, ROS1, RPA2, RPF2, RPIA, RPL11, RPL13, RPL34, RPL35, RPL35A, RPL36, RPL37, RPL6, RPL7, RPL7A, RPN2, RPP30, RPP40, RPS13, RPS14, RPS15, RPS15A, RPS17, RPS20, RPS21, RPS23, RPS27A, RPS27L, RPS29, RPS3, RPS3A, RPS4Y1, RPS6KA1, RPS6KA6, RPS6KL1, RPS7, RRAS, RRM1, RRP9, RSL24D1, RTKN, RUBCNL, RUNX1, RYBP, S100A11, S100A12, S100A6, SACM1L, SACS, SAE1, SAMHD1, SASS6, SBF2, SCAP, SCARB1, SCG5, SCIN, SCLT1, SDC4, SDK1, SDR16C5, SEC23B, SEMA5A, SEMA6B, SEMA6D, SEPTIN10, SEPTIN9, SERGEF, SERP1, SERPINE2, SERPINI1, SETBP1, SETD1A, SFI1, SFXN1, SFXN3, SFXN4, SGTB, SH2D6, SH3BGRL, SH3GL1, SH3GLB2, SH3KBP1, SH3PXD2B, SHROOM4, SIPA1L2, SLC12A7, SLC16A10, SLC25A15, SLC25A17, SLC25A22, SLC25A43, SLC25A5, SLC25A6, SLC2A1, SLC2A6, SLC31A1, SLC35B4, SLC35G1, SLC36A1, SLC38A2, SLC38A3, SLC39A10, SLC40A1, SLC41A2, SLC47A1, SLC4A1, SLC5A6, SLC66A1, SLC66A2, SLC67A2, SLC68A1, SLC8A3, SLC9A2, SLX4IP, SMAP1, SMARCC2, SMARCD1, SMC2, SMC3, SMC5, SMKR1, SMOX, SMPD4, SMPX, SNAI1, SNF8, SNRPD1, SNRPE, SNRPF, SNTB1, SNX10, SNX11, SNX16, SNX2, SNX32, SNX5, SOD3, SORBS2, SOX13, SPARC, SPATA20, SPI1, SPOCK2, SPP1, SREK1, SRGAP3, SRI, ST3GAL6, ST7L, ST8SIA4, STAMBPL1, STARD5, STARD8, STAT2, STK24, STK38L, STMN1, STOM, STOML1, STXBP1, STXBP4, STXBP5, SUCLG2, SULT1B1, SUPT7L, SURF6, SUSD3, SUSD4, SWAP70, SYBU, SYNE2, SYPL2, SYT11, SYTL1, TAAR9, TAFA5, TAGAP, TAL2, TALDO1, TANGO2, TANGO6, TARP, TASOR2, TATDN3, TBC1D2, TBCD, TBK1, TBL1XR1, TBL2, TBX18, TCAIM, TCN2, TCP11L1, TDG, TDP1, TEK, TEKT1, TES, TESK1, TESK2, TEX30, TF, TFB2M, TFRC, TGM4, THAP4, THOC3, THRSP, THUMPD3, TIMM21, TIMM44, TK1, TK2, TKFC, TKT, TLE1, TLE5, TLR4, TLR7, TM7SF3, TMBIM6, TMC6, TMCC2, TMED3, TMEM106C, TMEM108, TMEM120A, TMEM123, TMEM150C, TMEM161B, TMEM170A, TMEM192, TMEM208, TMEM231, TMEM37, TMEM51, TMEM68, TMEM97, TMSB15B, TMTC3, TMX3, TMX4, TNC, TNFAIP2, TNFAIP8, TNFRSF18, TNFRSF6B, TNFSF10, TNS3, TOMM7, TOPBP1, TOR1B, TOR4A, TPD52, TPM1, TPM2, TPM3, TPRA1, TPST2, TRAF3IP3, TRAF5, TRAF6, TRAF7, TRAFD1, TRAM2, TRAPPC13, TRAPPC2, TRDMT1, TREM2, TRIM35, TRIM37, TRIM45, TRIP11, TRMT11, TRMT2A, TRPT1, TRPV2, TSHZ2, TSNAX, TTC3, TTC9, TTLL4, TTLL5, TUBA1B, TUBA3E, TUBB2B, TUBGCP3, TULP1, TUT7, TVP23A, TWIST1, TXNDC12, TXNIP, TXNL4B, U2AF1, UBAP1L, UBASH3A, UBE2B, UBE2E2, UBE2G1, UBE2L3, UBE2QL1, UBE2V1, UBXN6, UCHL1, UCKL1, UGDH, UNG, UQCC1, URB2, URM1, USF3, USP54, UST, UTP18, UTP25, VASN, VAV3, VEGFD, VMA21, VNN1, VPS4B, VSIG10, VSIG4, WAS, WDFY1, WDR18, WDR36, WDR4, WDR47, WDR48, WDR86, WNT9A, WRAP73, WRN, WTAP, XCL1, XPA, XRCC3, XYLT1, YARS2, YDJC, YJU2B, YPEL5, YRDC, YTHDF1, YWHAQ, ZAP70, ZBED1, ZBTB21, ZBTB40, ZBTB41, ZC3H12C, ZC3HAV1, ZCCHC10, ZCCHC9, ZMAT2, ZMAT5, ZNF277, ZNF410, ZNF423, ZNF521, ZNF609, ZNF76, ZNF800, ZNFX1, ZNHIT3, ZP3

Column: mmc4.xlsx-M_vs_G-Unnamed_16
Genes (872): AACS, AADAC, AASDH, ABCC4, ABCC5, ABHD11, ABHD17B, ABHD18, ABLIM3, ACOT11, ACOT7, ACSL5, ADAMTS15, ADAMTS2, ADAMTS8, ADAR, ADD3, ADGRG1, ADRA2B, AFF2, AFG1L, AFMID, AFTPH, AGAP3, AGRN, AGTR2, AIG1, AK6, AKAP19, AKAP9, AKR1B10, ALG10, ALG14, ALK, AMBRA1, AMN, ANAPC5, ANKRD13D, ANKRD16, ANKRD29, ANKRD39, ANKRD52, AOPEP, AP1B1, AP4S1, AP5M1, APC, APOA1, APOLD1, APRT, ARFRP1, ARG2, ARHGAP1, ARHGAP27, ARHGAP28, ARHGAP31, ARHGAP39, ARHGEF28, ARID5B, ARL14, ARL15, ARL2BP, ARPC4, ARSG, ARSH, ASAP1, ASAP2, ASB12, ASB3, ASB6, ASCC2, ASCC3, ASCL3, ASPA, ATAD3A, ATAD5, ATP11B, ATP13A1, ATP6V1G3, ATRN, ATXN7L1, ATXN7L3, AURKA, B3GLCT, BATF, BCHE, BCL2L1, BCL9, BCLAF1, BCO1, BCOR, BDKRB2, BEND3, BFSP1, BID, BLK, BLM, BMP15, BMPR2, BNC2, BOP1, BRAT1, BRCA2, BRPF1, BTBD10, BTBD3, BTD, C17orf75, C1QB, C1QTNF7, C1S, C22orf39, C3AR1, C3orf18, C3orf70, CAB39L, CABLES1, CABP2, CALCRL, CALU, CAMK2D, CAPN7, CARD11, CARD9, CASS4, CBLB, CCDC3, CCDC50, CCDC61, CCDC85A, CCDC88A, CCDC91, CCL4, CCNC, CCNE1, CCNT1, CCP110, CCR2, CCR5, CD164L2, CD247, CD34, CD4, CD48, CD79B, CD80, CD83, CD8B2, CDC14B, CDH11, CDH20, CDK6, CECR2, CENPN, CENPS, CENPU, CEP162, CEP164, CEP44, CEP70, CFAP36, CFAP97, CHADL, CHGB, CHL1, CHRDL1, CIAO3, CITED2, CLCN3, CLCN4, CLCN7, CLK1, CMPK2, CMTM3, CMTM4, CMTM7, CNNM2, CNOT6, CNP, CNTD1, CNTRL, COA4, COL28A1, COL6A3, COL8A1, COLGALT2, CPSF2, CRLF1, CRPPA, CRYM, CSNK1G1, CSRP1, CST7, CTPS2, CTSA, CWC22, CXCR4, CYP39A1, DBF4, DBNDD1, DCAF12L2, DCLK2, DCPS, DCSTAMP, DDHD1, DDO, DDX49, DDX52, DEGS1, DERL2, DERL3, DFFA, DHRS9, DHX37, DICER1, DIXDC1, DLC1, DLG5, DMGDH, DNAAF6, DNAJC12, DNAJC15, DNMBP, DOK1, DOK2, DOLK, DOP1A, DPF3, DPH1, DPM1, DRC4, DROSHA, DST, DTWD1, DUS4L, DUSP15, DUSP6, DUSP7, EBF4, EDEM3, EDN1, EDN2, EGF, EGFL6, EGR2, EIF6, EIPR1, ELF1, ELMO2, ELMOD3, ELN, EMG1, EP400, EPB41, EPDR1, EPHB1, EPS15L1, ERC1, ERICH1, ETFDH, ETV1, EXD1, EYA3, EZR, F2RL1, F8, FABP7, FAM131B, FAM149B1, FAM181B, FAM184A, FAM217B, FAM53B, FAN1, FANCL, FARP2, FARSB, FASTKD1, FAT1, FGD6, FGF16, FKBP2, FLAD1, FLNB, FN1, FNDC1, FNDC3A, FNIP1, FOSB, FOXO1, FOXP2, FREM1, FRMD4B, FRRS1, FUBP1, FXYD6, FYB1, FZD7, GABPB2, GALNT3, GAPVD1, GAREM1, GART, GATA3, GFPT1, GINS1, GK5, GLYCTK, GM2A, GMIP, GMPPB, GNG5, GOLGA1, GOLGB1, GPATCH8, GPNMB, GPR107, GPR156, GPR183, GPR63, GPX8, GRAMD2A, GRAP2, GSTCD, GUCY1A1, H4C15, HACD2, HACL1, HAUS3, HAVCR1, HDAC1, HDAC11, HDGFL2, HDHD5, HEMK1, HERPUD1, HIPK1, HLA-DMA, HOXA4, HOXB2, HOXC6, HPCAL1, HPGDS, HPSE, HS1BP3, HSD17B12, HSF2BP, HSP90AA1, HSPA2, HSPB9, HTT, ICE2, ICOSLG, IFT140, IFT38, IFT81, IFT88, IGDCC4, IGF2BP3, IGHMBP2, IKBKE, IL10RA, IL16, IL18R1, IL1R1, IL7R, ILKAP, IMPA1, INO80, INPP5E, INTS2, IPPK, IQSEC1, IRAG1, IRAG2, IRF7, IRF9, ITFG2, ITGA3, ITPRIPL2, JAM3, KAT2A, KATNA1, KATNB1, KATNIP, KCNH7, KDM8, KIAA1755, KIDINS220, KIF21B, KIF26A, KIF3B, KIF7, KIFAP3, KIFC3, KLF5, KLHL12, KLHL18, KLHL21, KLHL9, KMT2D, KPNA2, KRAS, KYAT3, L3MBTL3, LAMA4, LARP1, LARP4, LARP6, LATS1, LATS2, LGALS2, LMF2, LMNB1, LMOD2, LPAR1, LPAR5, LRIG3, LRIT1, LRP11, LRP6, LRRC31, LRRC34, LRRC38, LRRC8D, LRRK2, LRRN1, LSM11, LSM5, LYN, LYRM9, LYVE1, MACF1, MAD2L1BP, MAGI2, MAGI3, MAML2, MAN1C1, MANF, MAP6, MAPK12, MARVELD2, MBLAC2, MBOAT2, MBP, MBTPS2, MCC, MCM3, MCMBP, MEAK7, MECR, METTL24, MEX3B, MFAP2, MFF, MFSD2A, MGA, MGAT2, MGMT, MICAL2, MIDEAS, MITD1, MKNK1, MMACHC, MOCS3, MON2, MPP3, MRC1, MRPL22, MRPS16, MRPS24, MRPS6, MTHFD1L, MTMR7, MTMR9, MVK, MYCBPAP, MYDGF, MYO9B, NACC2, NALF2, NBEAL2, NCALD, NCAM1, NCAPD3, NCF4, NCKAP1, NDUFA8, NECTIN4, NEGR1, NEIL1, NEO1, NEURL1B, NFASC, NFIA, NFYB, NFYC, NGEF, NINJ1, NIPA1, NLE1, NMNAT3, NOAZFP, NOC4L, NOTCH1, NOTCH2, NOVA1, NOX1, NPM2, NPR3, NPTX1, NR1D1, NR4A3, NRARP, NRG1, NRN1L, NSUN7, NTN1, NTN4, NUP35, NXNL1, OCLN, OGN, ORC6, OSR1, OXLD1, P2RY8, PAFAH2, PAIP1, PAK4, PAQR7, PAQR8, PAXBP1, PCGF1, PCSK7, PCYT1B, PDE1B, PDE8A, PDIA5, PDLIM5, PDXP, PDZD11, PEA15, PECR, PELO, PEX11G, PEX13, PEX26, PGAP6, PGM2, PHF19, PHF2, PI4K2B, PIAS2, PIBF1, PIGB, PIGW, PIGX, PIK3AP1, PIK3C2A, PIK3CD, PIK3R4, PIK3R5, PIM1, PISD, PLA2R1, PLAGL2, PLCG1, PLD1, PLD4, PLEKHH2, PLEKHM1, PLK3, PLP1, PLPPR3, PLXDC2, PLXNA4, PLXNB3, POLE4, POP4, POT1, PPIL1, PPIL2, PPIL3, PPIL4, PPME1, PPP1R14C, PPP1R9B, PPRC1, PRDM11, PRKD3, PRMT3, PRMT7, PROSER1, PRPF38A, PRR5L, PSTPIP1, PTBP3, PTGFR, PTGS1, PTGS2, PTPDC1, PTPN2, PTPN22, PTTG2, PUS7L, PVALB, PYCR1, RAD51, RAD51D, RALBP1, RASA2, RASD2, RASGEF1A, RB1, RBBP8, RBM24, RBM48, RBMS2, RBPMS2, RCAN1, RCAN2, RCAN3, RDM1, RECK, REEP6, RERGL, RFTN1, RFTN2, RGS1, RGS19, RGS9BP, RHBDD1, RICTOR, RIMBP2, RIT1, RMI1, RNASE6, RNASET2, RND3, RNF122, RNF141, RNF213, RNF215, RNF26, RNGTT, RNMT, RNPEP, ROS1, RP2, RPA2, RPF2, RPL31, RPS27L, RPS6KL1, RPUSD1, RPUSD4, RRN3, RRP9, RSPO1, RSPRY1, RUBCN, RUBCNL, RYBP, S1PR3, SACS, SAE1, SAPCD2, SARDH, SCAMP5, SCAP, SCARB1, SCG2, SCLY, SCNN1G, SDC4, SDF2L1, SEMA4C, SEMA6A, SEMA6B, SENP1, SEPTIN10, SERINC5, SERPINB6, SERPINF2, SERTAD2, SETBP1, SGK3, SGPP1, SGTA, SH2D6, SH3BP2, SH3GLB2, SHROOM3, SHROOM4, SIGMAR1, SKA2, SLC12A2, SLC16A10, SLC25A13, SLC25A22, SLC25A42, SLC25A44, SLC25A5, SLC25A6, SLC2A1, SLC2A6, SLC31A2, SLC35E1, SLC36A1, SLC37A3, SLC38A3, SLC47A1, SLC61A1, SLC66A2, SLC9A3, SLC9A5, SLCO2A1, SLX4IP, SMAD6, SMCHD1, SMG7, SMYD4, SNAP47, SNRPD1, SNTB1, SNX18, SNX2, SNX8, SORBS2, SORD, SPARC, SPART, SPATA4, SPECC1L, SPG11, SPOCK2, SRPK2, ST3GAL1, ST7L, STARD8, STK17B, STON2, STRIP2, STX10, STX3, STXBP5, SUDS3, SUSD3, SVEP1, SWAP70, SYBU, SYNE2, SYTL1, TADA2A, TAGAP, TANGO2, TARBP1, TASOR2, TBC1D14, TBC1D22B, TBL1XR1, TBX18, TCIRG1, TCN2, TEC, TENT2, TES, TET2, TEX264, TF, TFB2M, TFDP1, TFPI, TGFB2, TGS1, THAP12, THAP4, THUMPD3, TIGD5, TIMM9, TIPE1, TK1, TLCD2, TLE5, TLR4, TM7SF3, TMCC1, TMED3, TMEFF2, TMEM128, TMEM131L, TMEM161B, TMEM170A, TMEM229B, TMEM230, TMEM37, TMEM42, TMEM97, TMSB15B, TNFAIP1, TNFRSF25, TNFRSF4, TOM1L1, TOP2B, TP53INP1, TP63, TPM3, TRAF5, TRAFD1, TRAK1, TRAT1, TRIM24, TRIM35, TRIM37, TRMT11, TRMT61A, TRMT61B, TRPC3, TSNARE1, TSPAN14, TTC13, TTC39B, TTLL5, TTYH2, TUBGCP3, TWIST1, TXNIP, TYK2, UBE2T, UGDH, UGGT2, UNC93B1, UNG, URB2, URM1, USF3, USP48, USP49, USP6NL, VAMP1, VASH2, VASN, VCAN, VMA21, VPS16, VPS26A, WDR4, WDR47, WFS1, WNT2B, WWC1, WWC2, XYLT1, YAP1, YDJC, ZBTB21, ZBTB40, ZC3H12B, ZC4H2, ZCCHC4, ZDHHC13, ZDHHC4, ZFAT, ZNF423, ZNF592, ZNF710, ZNF76, ZNF770, ZNF800, ZP3, ZSWIM8
